Gene lists read by software from the paper's tables and supplementary files (Rummagene). Names were converted to human gene symbols, whatever the organism studied; row order is not kept.

Genes (37): BFAR, SFMBT1, BMPR2, SLC1A4, NOLC1, LRIG2, HIP1, EIF6, RCBTB2, PLEKHM2, RTN4IP1, EIF3I, SNRPN, DHRSX, TATDN3, ASAP2, METAP2, DUSP22, RANBP1, AOPEP, ZFR, GSK3B, ZDHHC4, TRIM35, MYT1L, PDSS1, EYA3, RPL13, DPH7, LARP1B, ZMYM2, PI4KA, NUP155, RPH3AL, ARID1A, PCBP2, RHOT1
Column: Table_2.XLSX-pancreatic-smbol
Caption: into different types such as exonic, intronic, intergenic, intragenic, sense overlapping, and antisense circRNAs (**Supplementary Table 2**)  Click here for additional data file

Genes (102): PSD3, RAPGEF5, NEURL4, EBF1, TNFRSF19, RSL1D1, CSNK1G1, ZFAND3, RHOT1, PGLS, PTPRF, PRKDC, FADS1, MCM5, BANP, RPL18A, VPS35L, PWP2, ATP5F1C, ARPC1B, TBC1D14, TM7SF3, EIF6, ZNF148, FARP2, PTK2, CREB3L2, WDR27, MYH9, PI4KA, DNA2, UBE2F, FLNB, KEAP1, EIF3I, VIRMA, LAPTM4A, KLHL20, GPI, FGFR1, ABL1, HACE1, NUP214, SLC38A10, GALNT17, RPS8, ANAPC7, UBAP2, MED1, GLG1, ZFR, CERS6, LMBR1, PLCB1, TTLL5, GARIN1A, LDLR, UGGT2, PIMREG, RNFT2, PCNX2, SFMBT2, PDSS1, FLNA, TBC1D4, PFKP, USP22, IL4R, RERE, SCAP, CSPP1, GABRE, ROBO1, MPPED2, DDX11, SSH2, CACNG7, USP9Y, TATDN3, SAMD4A, VGLL4, STK40, ELMO1, SLC1A4, TOLLIP, SEC24A, POPDC1, NRIP1, DROSHA, RBM5, MAT2B, BSCL2, PRKCI, C19orf18, UCK2, KDM4B, TNRC6C, ADAMTS9, NEK6, DCAF8, SATB1, ZEB1
Column: Table_2.XLSX-thyroid-GeneSymbol
Caption: into different types such as exonic, intronic, intergenic, intragenic, sense overlapping, and antisense circRNAs (**Supplementary Table 2**)  Click here for additional data file

Paper: PMC8149909 (part 5 of 5)
